Paper: PMC9867749
Gene lists read by software from the paper's tables and supplementary files (Rummagene). Names were converted to human gene symbols, whatever the organism studied; row order is not kept.

Column: 41467_2023_35988_MOESM4_ESM.xlsx-Sdata2-Gene_name
Caption: of DPCs using PxP and analysis by western blotting. c Untreated or formaldehyde (FA)-treated (**2**)  Supplementary Data 2
Genes (1029): AARS1, ABCC1, ABCD3, ABCE1, ABCF1, ABCF2, ABHD5, ACAA1, ACACA, ACADM, ACADVL, ACAT1, ACIN1, ACLY, ACO1, ACO2, ACOT9, ACOX3, ACP1, ACSL3, ACSL4, ACTA1, ACTB, ACTBL2, ACTG1, ACTN1, ACTN4, ACTR3C, ADAR, ADH5, ADK, ADRM1, AFG2A, AFG2B, AFG3L2, AGAP3, AGMAT, AGPS, AHCTF1, AHCY, AHCYL1, AHNAK, AHNAK2, AK1, AK6, AKAP12, AKAP9, AKR1A1, AKR1C1, AKR1C2, AKR1C3, ALDH18A1, ALDH1B1, ALDH2, ALDH3A1, ALDH3A2, ALDH7A1, ALDOA, ALPL, ALPP, ANLN, ANXA1, ANXA2, ANXA5, AP2B1, AP3D1, APEX1, APRT, AQP1, ARAP1, ARF4, ARF5, ARHGAP17, ARPC4-TTLL3, ASNS, ASPHD1, ASPM, ATAD3A, ATIC, ATP2A2, ATP5F1A, ATP5F1B, ATP5F1C, ATP5PO, ATP6V1A, ATR, ATRX, ATXN10, AUP1, BANF1, BASP1, BAZ1A, BAZ1B, BCCIP, BCLAF1, BOD1L1, BRAT1, BRIX1, BST2, BTF3, BUB3, BZW1, CACNA2D1, CACYBP, CAD, CALD1, CAP1, CAPRIN1, CAST, CAT, CAV1, CBLIF, CCAR2, CCT2, CCT3, CCT4, CCT5, CCT6A, CCT7, CCT8, CD109, CD44, CD55, CD59, CDC123, CDC42, CDK1, CDK13, CDK2, CDKN2A, CENPF, CFL1, CHD4, CHTF18, CIT, CKAP4, CKB, CLCC1, CLIC1, CLIC4, CLINT1, CLK3, CLPX, CLTC, CMBL, CMPK1, CNP, COASY, COG5, COL12A1, COL1A1, COL1A2, COL2A1, COL3A1, COL4A1, COL4A2, COL5A1, COL7A1, COMMD9, COMT, COPA, COPB1, COPG1, COPS3, COPZ1, CORO1C, COX4I1, CPM, CPNE1, CPS1, CPSF6, CPSF7, CS, CSDE1, CSE1L, CSK, CSRP1, CTBP2, CTCF, CTNNA1, CTPS1, CTTN, CWC27, CYB5R3, CYP51A1, CYSRT1, DAB2, DARS2, DDB1, DDX10, DDX17, DDX18, DDX19A, DDX20, DDX21, DDX24, DDX39A, DDX3X, DDX42, DDX46, DDX47, DDX5, DDX54, DECR1, DEK, DHCR24, DHX15, DHX30, DHX40, DHX9, DIDO1, DLD, DNAJA1, DNAJB1, DNAJC7, DNASE1L1, DNMT1, DPYSL2, DPYSL3, DRG1, DRG2, DROSHA, DST, DSTN, DTYMK, DYNC1H1, DYNC1LI1, EBNA1BP2, ECHS1, ECPAS, EDC4, EEF1A2, EEF1D, EEF1G, EEF2, EFTUD2, EGFR, EHD2, EIF2B4, EIF2S1, EIF2S3, EIF3A, EIF3B, EIF3D, EIF3F, EIF3I, EIF4A1, EIF4A3, EIF4G1, EIF4G2, EIF5A, EIF5B, EIF6, ELAC2, ELAVL1, ELFN2, ELOVL1, EMD, ENAH, ENO1, EPB41L2, EPPK1, EPRS1, ERBIN, ESRP2, ESYT1, ETFA, ETFB, EZR, FAF2, FANCI, FARSA, FASN, FASTKD4, FBL, FDPS, FEN1, FERMT1, FERMT2, FGG, FKBP8, FLAD1, FLII, FLNA, FLNB, FLNC, FN1, FOLR1, FPGS, FSCN1, FTSJ3, FUBP3, FUS, FXR1, G3BP1, G3BP2, G6PD, GALK1, GALNT2, GANAB, GAPDH, GARS1, GART, GBF1, GCLM, GCN1, GDI2, GET3, GFM1, GFM2, GFPT1, GIGYF2, GLS, GMPS, GNAI2, GNB2, GNL3, GNL3L, GOLGA2, GOLGB1, GOT1, GOT2, GRHPR, GRK6, GRSF1, GSPT1, GSR, GSTK1, GSTM3, GSTM5, GSTO1, GSTP1, GTF2I, GTF3C1, GTPBP4, GYG1, H1-0, H1-1, H1-10, H1-2, H1-3, H1-4, H1-5, H2AC14, H2AC20, H2AC6, H2AX, H2AZ2, H2BC11, H2BC12, H2BC5, H3C1, H3C15, H4C1, HACL2, HADH, HADHA, HADHB, HBA2, HCFC1, HDAC2, HDGF, HDLBP, HEATR1, HEATR5A, HEATR6, HGH1, HIBCH, HINT1, HK1, HLA-A, HLA-B, HMGA1, HMGB1, HMGB2, HMGN1, HMGN2, HMGN3, HMGN4, HNRNPA0, HNRNPA1, HNRNPA2B1, HNRNPA3, HNRNPAB, HNRNPC, HNRNPD, HNRNPDL, HNRNPF, HNRNPH1, HNRNPH2, HNRNPH3, HNRNPK, HNRNPL, HNRNPM, HNRNPR, HNRNPU, HNRNPUL1, HP1BP3, HSD17B10, HSD17B11, HSD17B12, HSD17B4, HSDL2, HSP90AA1, HSP90AB1, HSP90B1, HSPA1B, HSPA4, HSPA4L, HSPA5, HSPA6, HSPA8, HSPA9, HSPB1, HSPD1, HSPG2, HSPH1, HUWE1, IARS1, IARS2, IDH3A, IDH3B, IGF2BP1, IGF2BP3, ILF2, ILF3, ILK, IMPDH2, INF2, IPO11, IPO4, IPO5, IPO7, IPO9, IQGAP1, IQGAP3, ISOC2, ITGB1, JUP, KHDRBS1, KHSRP, KIF14, KIF18B, KIF23, KIF2A, KIF4A, KIF5B, KIFC1, KLHL21, KPNA2, KPNA4, KPNA6, KPNB1, KRT18, KTN1, KYNU, LAMB1, LAMC1, LAMP1, LAMTOR1, LAP3, LARP1, LARP4, LARS1, LBR, LCMT2, LDHA, LDHB, LGALS1, LGALS3BP, LIMCH1, LMNA, LMNB1, LMNB2, LONP1, LPCAT1, LPCAT4, LRPPRC, LRRC47, LRRC59, LRRFIP1, LUC7L2, LUC7L3, MACF1, MACROH2A1, MAIP1, MAP1B, MAP2K2, MAP4, MAP7, MAP7D1, MAPKAP1, MAT2A, MATR3, MBNL1, MCM2, MCM3, MCM4, MCM5, MCM6, MCM7, MDC1, MDH2, MDN1, MELK, MFN1, MICA, MIF, MISP, MKI67, MMS19, MPG, MPST, MRPL1, MRPL10, MRPL2, MRPL28, MRPL39, MRPS30, MRTFA, MSH2, MSH6, MSLN, MSN, MT-CO2, MTA2, MTCH2, MTHFD1, MTHFD1L, MTO1, MTOR, MTR, MTREX, MTRR, MUC19, MVP, MYADM, MYBBP1A, MYH10, MYH14, MYH9, MYL6, MYO10, MYO1C, MYO1F, MYOF, MYPN, NAA15, NACA, NAF1, NAP1L1, NAP1L4, NARS2, NAT10, NBEAL2, NBN, NCAPD2, NCAPG, NCAPH, NCBP1, NEFH, NEGR1, NES, NGDN, NIBAN2, NIPBL, NME2, NOC4L, NOL9, NOLC1, NONO, NOP2, NOP56, NOP58, NOP9, NPM1, NPM3, NQO1, NSF, NSUN2, NT5DC2, NT5E, NTMT1, NTPCR, NUB1, NUBP2, NUCLEOLIN, NUMA1, NUP133, NUP153, NUP155, NUP160, NUP188, NUP205, NUP214, NUP85, NUP93, NXF1, NXN, OGA, OGDH, OLA1, OSBPL9, OXCT1, OXSR1, PABPC1, PABPC4, PAFAH1B2, PAFAH1B3, PAICS, PALLD, PALM2AKAP2, PAPSS1, PAPSS2, PARK7, PARP1, PC, PCBP1, PCBP2, PCNA, PDCD11, PDCD2L, PDCD6IP, PDHA1, PDHB, PDIA3, PDIA6, PDLIM5, PDLIM7, PDS5A, PDXK, PEG10, PELO, PFAS, PFKL, PFKP, PFN1, PGK1, PHGDH, PHIP, PI4KA, PIR, PKM, PLA2G4A, PLAA, PLEC, PLEK, PLK1, PMPCA, PMPCB, PNN, PODXL, POLD1, POLR1C, POLR1G, POLR2B, POLR2C, POLR2H, POLR3A, POR, PPIA, PPID, PPIH, PPM1G, PPP1CA, PPP1CB, PPP1CC, PPP1R12A, PPP2CA, PPP2R1A, PPP2R2A, PPP6C, PRDX1, PRDX2, PRDX3, PRDX4, PRDX5, PRDX6, PRKAR1A, PRKCB, PRKDC, PRPF38B, PRPF6, PRPF8, PRPS1, PRRC2C, PSIP1, PSMA1, PSMA2, PSMA3, PSMA4, PSMA5, PSMA6, PSMA7, PSMB1, PSMB2, PSMB3, PSMB4, PSMB5, PSMB6, PSMB7, PSMC1, PSMC2, PSMC3, PSMC4, PSMC5, PSMC6, PSMD11, PSMD12, PSMD2, PSMD3, PSMD5, PTBP1, PTEN, PTGES3, PTPMT1, PUF60, PUS1, PWP2, PYCR2, QNG1, QRICH1, RAB10, RAB13, RAB1A, RAB1B, RAB21, RAB31, RAB6B, RAB7A, RACGAP1, RACK1, RAD50, RALY, RAN, RANBP2, RANGAP1, RAP1B, RARS1, RBBP6, RBM14, RBM15, RBM34, RBM39, RBM4, RBM8A, RBMS1, RBMX, RCC2, RECQL, RFC2, RFC4, RGPD3, RHOC, RIF1, RIMOC1, RNF213, RO60, RP9, RPA1, RPL10, RPL10A, RPL11, RPL12, RPL13, RPL13A, RPL14, RPL15, RPL17, RPL18, RPL18A, RPL19, RPL21, RPL22, RPL23, RPL23A, RPL24, RPL26, RPL27, RPL27A, RPL28, RPL29, RPL3, RPL30, RPL31, RPL32, RPL34, RPL35, RPL35A, RPL36A, RPL36AL, RPL37A, RPL38, RPL4, RPL5, RPL6, RPL7, RPL7A, RPL8, RPL9, RPLP0, RPLP1, RPN1, RPS10-NUDT3, RPS11, RPS12, RPS14, RPS15A, RPS16, RPS17, RPS18, RPS2, RPS20, RPS23, RPS24, RPS25, RPS26, RPS27, RPS27A, RPS27L, RPS3, RPS3A, RPS4X, RPS5, RPS6, RPS7, RPS8, RPS9, RPSA, RRBP1, RRM1, RRP12, RRS1, RSF1, RSL1D1, RTCB, S100A11, S100A2, S100A4, SAFB, SBDS, SCAF11, SCN10A, SDHA, SEC16A, SEC22B, SELENOO, SEPTIN2, SEPTIN7, SERBP1, SERPINH1, SETX, SF1, SF3A1, SF3A2, SF3B1, SF3B2, SFN, SFPQ, SHMT1, SHMT2, SLC1A5, SLC25A5, SLC25A6, SLC3A2, SLTM, SMARCA4, SMARCC2, SMC1A, SMC2, SMC4, SMPD4, SND1, SNRNP200, SNRNP70, SNRPD1, SNRPD3, SNRPE, SNRPN, SNX3, SON, SPR, SPTAN1, SPTB, SPTBN1, SQSTM1, SREK1, SREK1IP1, SRM, SRP14, SRP68, SRP72, SRRM1, SRRM2, SRRT, SRSF11, SRSF3, SRSF9, SSBP1, SSRP1, STAG2, STAT1, STAT3, STAT5B, STIP1, STK26, STK39, STOM, STOML2, SUB1, SUCLA2, SUCLG1, SUMO2, SUPT16H, SYDE1, SYNCRIP, SYNE2, TAGLN2, TALDO1, TARDBP, TARS1, TBK1, TCOF1, TCP1, TECR, TES, TFPI, TFRC, TGFBI, TGM2, THY1, TIMM44, TJP1, TK1, TKT, TLN1, TMA16, TMA7, TMPO, TMX2, TNFAIP2, TNPO1, TNPO3, TOM1, TOMM34, TOP1, TOP2A, TOP2B, TP53BP1, TPI1, TPR, TPT1, TRAP1, TRIM16, TRIM25, TRIM28, TRIO, TRIP12, TRIP13, TRMT10C, TRMT112, TSFM, TSLIG3B, TTI1, TTLL12, TTN, TUBA1B, TUBA1C, TUBA4A, TUBB, TUBB3, TUBB4A, TUBB4B, TUBB6, TUBB8, TUFM, TXNL1, TXNRD1, U2AF1, U2AF2, UAP1, UBA1, UBAP2, UBAP2L, UBE2D3, UBE3C, UBR4, UBR5, UCK2, UGDH, UMPS, UNC13D, UNC45A, USP48, USP5, USP7, USP9X, UTP20, VAPA, VARS1, VCL, VCP, VIM, VPS35, VTA1, WARS1, WDR1, WDR36, WDR75, WIZ, WNK1, XAB2, XPNPEP1, XPO1, XPO5, XRCC5, XRCC6, XRN2, YARS1, YARS2, YME1L1, YWHAE, YWHAQ, ZC3H7B, ZC3HAV1, ZMYND11, ZNF326, ZW10, ZYX

Column: 41467_2023_35988_MOESM3_ESM.xlsx-Sdata1-Gene_name
Caption: are fixed and subjected to in-plug tryptic digestion for quantitative proteomics. b Camptothecin (CPT)-induced TOP**1**  Supplementary Data 1
Genes (481): ABCE1, ACADVL, ACIN1, ACLY, ACO1, ACO2, ACP1, ACSL3, ACSL4, ACTA1, ACTG1, ACTN4, ADAR, AGPS, AHCTF1, AHCY, AHCYL1, AHNAK, AHNAK2, AKAP12, AKR1C1, AKR1C2, AKR1C3, ALDH18A1, ALDH1B1, ALDH3A1, ALDH3A2, ALDOA, ALPL, ALPP, ANXA2, APEX1, APRT, ASNS, ATAD3A, ATIC, ATP5F1A, ATP5F1B, ATP5PO, ATP6V1A, ATXN10, BANF1, BASP1, BAZ1B, BOD1L1, BST2, BZW1, CACNA2D1, CAD, CAST, CAT, CAV1, CCT2, CCT3, CCT4, CCT5, CCT6A, CCT7, CCT8, CD44, CD55, CD59, CDK1, CDKN2A, CFL1, CHD4, CKB, CLIC1, CLTC, COASY, COL12A1, COL1A1, COL1A2, COL2A1, COL3A1, COL4A1, COL4A2, COL5A1, COL7A1, COPA, COPG1, CPS1, CS, CSE1L, CTPS1, CYB5R3, DDX21, DDX39A, DDX3X, DDX46, DDX5, DEK, DHCR24, DHX15, DHX30, DHX9, DLD, DNAJA1, DPYSL2, DST, DSTN, DTYMK, DYNC1H1, ECHS1, EEF1G, EEF2, EHD2, EIF3A, EIF3B, EIF4A1, EIF4A3, EIF4G1, EIF4G2, EIF5A, EIF5B, EIF6, ELAVL1, ENAH, ENO1, EPPK1, EPRS1, ESYT1, ETFA, FASN, FASTKD4, FBL, FEN1, FLII, FLNA, FLNB, FLNC, FN1, FOLR1, FSCN1, FTSJ3, FUBP3, FUS, FXR1, G6PD, GANAB, GAPDH, GARS1, GART, GCN1, GFM1, GLS, GNAI2, GNB2, GNL3, GOLGA2, GOLGB1, GOT2, GSPT1, GSTM3, GSTP1, H1-0, H1-1, H1-10, H1-2, H1-3, H1-4, H1-5, H2AC14, H2AZ2, H2BC12, H3C1, H4C1, HADHA, HADHB, HCFC1, HDLBP, HEATR1, HMGA1, HMGB1, HMGN1, HMGN2, HMGN4, HNRNPA0, HNRNPA1, HNRNPA2B1, HNRNPA3, HNRNPAB, HNRNPC, HNRNPD, HNRNPF, HNRNPH1, HNRNPH3, HNRNPK, HNRNPL, HNRNPM, HNRNPR, HNRNPU, HNRNPUL1, HP1BP3, HSD17B10, HSP90AA1, HSP90AB1, HSPA1B, HSPA4L, HSPA5, HSPA8, HSPA9, HSPB1, HSPD1, HSPH1, HUWE1, IARS1, IDH3A, IGF2BP3, ILF3, ILK, IMPDH2, IPO4, IPO5, IPO7, IQGAP1, KIF14, KIF23, KIF5B, KPNA2, KPNB1, KRT18, KTN1, LARP1, LARS1, LDHA, LDHB, LGALS1, LGALS3BP, LMNA, LMNB1, LONP1, LPCAT1, LRPPRC, LRRC47, LRRC59, LUC7L2, LUC7L3, MACROH2A1, MAP1B, MAP4, MAP7D1, MAT2A, MATR3, MCM2, MCM3, MCM4, MCM5, MCM6, MCM7, MDC1, MDH2, MDN1, MIF, MKI67, MMS19, MSH6, MSN, MTHFD1, MTHFD1L, MYADM, MYBBP1A, MYH9, MYL6, MYO1C, MYOF, NEFH, NME2, NONO, NOP9, NPM1, NQO1, NSUN2, NT5E, NTMT1, NUBP2, NUCLEOLIN, NUMA1, NUP155, NUP160, NUP205, NUP214, OGDH, OXCT1, PABPC1, PABPC4, PALLD, PARP1, PC, PCBP1, PCBP2, PCNA, PDHA1, PDHB, PDXK, PFAS, PFKP, PFN1, PGK1, PHGDH, PKM, PLEC, PMPCB, POLR2B, PPIA, PPP1CB, PRDX1, PRDX3, PRDX4, PRDX5, PRKDC, PRPF6, PRPF8, PRRC2C, PSMA1, PSMA2, PSMA4, PSMA5, PSMA7, PSMB2, PSMB5, PSMB6, PSMC2, PSMC3, PSMC4, PSMC6, PSMD12, PTBP1, RAB10, RAB1B, RACGAP1, RACK1, RAD50, RAN, RANBP2, RAP1B, RBM14, RBM39, RBMX, RCC2, RNF213, RO60, RPL10, RPL10A, RPL11, RPL12, RPL13, RPL13A, RPL14, RPL15, RPL17, RPL18, RPL18A, RPL19, RPL21, RPL23, RPL23A, RPL24, RPL26, RPL27A, RPL28, RPL29, RPL3, RPL31, RPL32, RPL34, RPL35, RPL35A, RPL37A, RPL4, RPL5, RPL6, RPL7, RPL7A, RPL8, RPL9, RPLP0, RPS11, RPS12, RPS14, RPS15A, RPS16, RPS17, RPS18, RPS2, RPS20, RPS23, RPS24, RPS25, RPS26, RPS27, RPS27A, RPS3, RPS3A, RPS4X, RPS5, RPS6, RPS7, RPS8, RPS9, RPSA, RRBP1, RRM1, RRP12, RSL1D1, RTCB, SDHA, SERBP1, SF3A2, SFPQ, SHMT1, SHMT2, SLC25A5, SLC3A2, SMARCA4, SMC2, SMC4, SND1, SNRNP200, SON, SPTAN1, SPTBN1, SQSTM1, SREK1IP1, SRM, SRRM1, SRRM2, SRSF11, SRSF3, SSBP1, STAT1, STOM, SUB1, SUMO2, SUPT16H, SYNCRIP, TAGLN2, TARDBP, TARS1, TCOF1, TCP1, TFRC, TGFBI, TGM2, TKT, TLN1, TNPO1, TNPO3, TOP1, TOP2A, TPI1, TPR, TPT1, TRAP1, TRIM28, TRIP12, TRIP13, TTLL12, TUBA1B, TUBA1C, TUBA4A, TUBB, TUBB4B, TUBB6, TUBB8, TUFM, TXNRD1, UBA1, UBAP2L, UBR4, UGDH, USP9X, VARS1, VCP, VIM, VPS35, WDR1, WNK1, XRCC5, XRCC6, YWHAQ
